Source: Rummagene, which extracts columns of genes from supplementary tables. Genes are given as human symbols even where the study used another organism, and not in the table's order.

Genes (5): AKT1, GAPDH, IL6, STAT3, TNF
Column: BMRI-2025-5752130.nxml-Table_2-Core_target

Paper: PMC12719791
